Paper: PMC9295300
Source: Rummagene, which extracts columns of genes from supplementary tables. Genes are given as human symbols even where the study used another organism, and not in the table's order.

Column: 12885_2022_9898_MOESM1_ESM.xlsx-row_data_of_figure1-Gene_Name; 12885_2022_9898_MOESM1_ESM.xlsx-row_data_of_figure1-lung_adenocarcinoma
Caption: tumors with their adjacent normal tissues. All data used for analysis were provided in **Supplementary data**  Additional file 1
Genes (19): WNT1 WNT10A WNT10B WNT11 WNT16 WNT2 WNT2B WNT3 WNT3A WNT4 WNT5A WNT5B WNT6 WNT7A WNT7B WNT8A WNT8B WNT9A WNT9B

Column: 12885_2022_9898_MOESM1_ESM.xlsx-row_data_of_figure2-Gene_Name; 12885_2022_9898_MOESM1_ESM.xlsx-row_data_of_figure2-lung_adenocarcinoma
Caption: tumors with their adjacent normal tissues. All data used for analysis were provided in **Supplementary data**  Additional file 1
Genes (27): FZD1 FZD10 FZD2 FZD3 FZD4 FZD5 FZD6 FZD7 FZD8 FZD9 GPC1 GPC2 GPC3 GPC4 GPC5 GPC6 LRP5 LRP6 MUSK PTK7 ROR1 ROR2 RYK SDC1 SDC2 SDC3 SDC4

Column: 12885_2022_9898_MOESM1_ESM.xlsx-row_data_of_figure3A-Unnamed_0
Caption: tumors with their adjacent normal tissues. All data used for analysis were provided in **Supplementary data**  Additional file 1
Genes (17): WNT1 WNT10A WNT10B WNT11 WNT16 WNT2 WNT2B WNT3 WNT3A WNT4 WNT5A WNT5B WNT6 WNT7A WNT7B WNT8B WNT9A

Column: 12885_2022_9898_MOESM1_ESM.xlsx-row_data_of_figure7D-Unnamed_0
Caption: tumors with their adjacent normal tissues. All data used for analysis were provided in **Supplementary data**  Additional file 1
Genes (9): CDH1 MMP1 MMP10 MMP12 MMP13 MMP2 MMP3 MMP7 MMP9
